Gene lists read by software from the paper's tables and supplementary files (Rummagene). Names were converted to human gene symbols, whatever the organism studied; row order is not kept.

Genes (7): CLEC4A CD209 CLEC7A CD207 CLEC4E CLEC5A CLEC2D
Column: ijms-22-08739.nxml--Corresponding_Porcine_Protein
Caption: may have immunomodulating activities via CLRs. The corresponding porcine CLRs can be found in **Table 2**  Human and murine C-type lectin receptors tested in this study and their corresponding receptors in pigs 1CD209CLEC1BCLEC9ACLEC12ACLEC12BCLEC4ACLEC2DCLEC7ANo corresponding geneCD207CLEC4ECLEC5AASGR1

Paper: PMC8395819
